Paper: PMC7307189
Source: Rummagene, which extracts columns of genes from supplementary tables. Genes are given as human symbols even where the study used another organism, and not in the table's order.

Column: supp_RA119.010080_154133_2_supp_509549_q8lcfr.xlsx-log2RPKM_consistentDEgenes-Gene
Caption: Supporting Information
Genes (384): A1CF ABCA12 ABCC11 ACBD7 ADAMTSL1 AKR1C1 AKT3 ANKRD34C ANLN AOC1 APLN APOBEC3B APOE ARHGAP11A ARPP21 ASCL2 ASF1B ASPM ASS1 ASTN2 ATAD2 ATAD5 ATOH8 AURKB AXIN2 AZGP1 B4GALNT2 BCAN BCHE BEGAIN BGN BIRC5 BLM BMP6 BRCA1 BRCA2 BRINP1 BRIP1 BUB1 BUB1B C11orf21 C18orf54 C2CD4C C5orf34 CACHD1 CAPN2 CCDC15 CCDC150 CCDC18 CCDC68 CCDC80 CCN5 CCNA2 CCNB1 CCNB2 CD4 CDC25A CDC25C CDC45 CDC6 CDCA2 CDCA3 CDCA5 CDCA7 CDCA8 CDH23 CDK1 CDKN3 CEACAM6 CEND1 CENPA CENPE CENPF CENPH CENPI CENPK CENPU CEP152 CEP55 CERK CFC1 CHAC1 CHEK1 CHGA CHRM1 CHRNA2 CIART CIBAR1 CIDEB CIP2A CIT CKAP2L CKS2 CLMN CLSPN CLSTN2 COL11A2 COL28A1 COXFA4L2 CTSW CYP1A1 CYP4F8 DAPK1 DCN DDIAS DEPDC1 DEPDC1B DERL3 DHFR DHRS2 DIAPH3 DIXDC1 DLGAP5 DNMBP DOCK8 DOK7 DTL DUSP2 DYNAP E2F1 E2F2 E2F7 E2F8 ECT2 EDNRA EGFL7 ELAVL3 EME1 ERCC6L ESCO2 ESPL1 EXO1 F5 FAM111B FAM174B FAM20C FANCB FANCD2 FES FGD5 FGFR4 FIBIN FOXD3 FOXM1 FREM1 FZD4 GABRQ GALNT14 GAS2L3 GDF15 GFAP GFY GINS1 GINS2 GINS4 GPD1 GPER1 GPRIN3 GPSM2 GREB1 GRIK3 GSTM3 GTSE1 HAPLN2 HASPIN HELLS HFE HHIPL1 HJURP HKDC1 HLA-B HLA-C HLA-DQB1 HMGCS2 HMMR HOXA13 IFI44 IGFBP3 IGFBP5 INSL5 INSYN1 IQGAP2 IQGAP3 KCNC4 KCNG1 KCNK15 KIF11 KIF14 KIF15 KIF18B KIF20A KIF20B KIF23 KIF26A KIF2C KIF4A KIFC1 KNL1 KNTC1 KRT7 KSR1 LAMP3 LCP1 LDOC1 LMNB1 LRRC36 LRRC4B LSAMP LURAP1L LYPD5 MAD2L1 MAGEC2 MCM10 MCM4 MCM5 MELK MGAT3 MICA MINAR1 MKI67 MND1 MNS1 MYBL1 MYBL2 MYH15 NAALAD2 NCAN NCAPG NCAPG2 NCAPH NDC80 NEIL3 NEK2 NKAIN2 NLGN4X NMU NPHS1 NQO1 NUDT12 NUF2 NUSAP1 OAS3 OASL OIP5 ORC1 ORC6 OXTR PADI2 PALM3 PBK PCLAF PDE2A PDE9A PIANP PIF1 PIMREG PKMYT1 PLA2G3 PLCB2 PLEKHH2 PLK1 PLK4 POLE2 POLQ POLR1E POU3F3 PPARGC1B PPP2R2C PRC1 PRLR PRR11 PRRX1 PRSS50 PSCA PSRC1 PTGS2 PTH2 PTPRB PTPRH PTTG1 RACGAP1 RAD51 RAD51AP1 RAD54L RASGEF1B RASGRF1 REG4 RFC4 RFESD RFX6 RIPPLY3 RPS6KA2 RRM2 RSPO2 RTKN2 RUMY1 RUMY2 RUMY3 RUMY4 S1PR3 SACK1D SCD SCNN1B SCNN1G SCRT1 SEMA3A SEMA3E SEMA6B SGO1 SGO2 SHANK1 SHCBP1 SHISA3 SI SIX2 SKA1 SKA3 SLC17A7 SLC38A4 SLC43A3 SLC4A4 SLITRK2 SLITRK4 SMCO3 SMIM3 SMOC1 SOCS3 SOD3 SOX11 SOX21 SPAG5 SPC24 SPC25 SPMIP5 SSC5D SSTR2 ST3GAL5 STARD8 STC1 STC2 STIL SYT14 SYT3 SYTL5 TACC3 TBPL1 TCF19 TENT5B TICRR TK1 TLE4 TMEM45A TMPRSS4 TMSB15A TMT1A TNFRSF13C TNFRSF19 TOP2A TOX TPX2 TRIM49 TRIM49C TRIP13 TROAP TRPC6 TTK TUBB4A TYMS UBE2C UHRF1 VCAN VTCN1 WDHD1 WDR76 WIPF3 WNT11 WNT8B XRCC2 YBX2 ZGRF1 ZNF367 ZNF492 ZNF556 ZNF730

Column: supp_RA119.010080_154133_2_supp_509550_q8lcfr.xlsx-ovlpDEgenes_vs_CENPApeaks-Unnamed_0; supp_RA119.010080_154133_2_supp_509550_q8lcfr.xlsx-sh1DEgenes_vs_CENPApeaks-Unnamed_0
Caption: Supporting Information
Genes (11): ATAD2 CDC25C CDCA5 CENPU CKS2 KNL1 ORC6 PDE9A SHANK1 TOP2A XRCC2

Column: supp_RA119.010080_154133_2_supp_509550_q8lcfr.xlsx-sh2DEgenes_vs_CENPApeaks-Unnamed_0
Caption: Supporting Information
Genes (21): ATAD2 ATG9B CDC25C CDCA5 CENPU CKS2 FAAP24 ID2 ID4 KNL1 ORC6 PDE9A PKIA POLA2 SH3BGR SHANK1 SLFN5 TMPO TOP2A WDR74 XRCC2

Column: supp_RA119.010080_154133_2_supp_509548_q8lnfr.xlsx-peaksIn5UTR-annot_symbol
Caption: Supporting Information
Genes (291): ABCB8 ABHD13 ACOX3 ADPGK AEN AFF1 AGBL5 AIP ALYREF ANGEL1 AP2B1 APEX1 APTX ARHGEF7 ARL15 ATF4 ATF7 ATF7IP ATP5PF ATP6V1G1 AZIN1 B3GAT3 BACH1 BANF1 BLOC1S1 BRD2 C11orf24 C11orf98 C12orf57 C6orf62 CALM1 CBX5 CCDC191 CCDC87 CCN1 CCNL2 CCS CCT6B CDC25C CDC26 CDCA5 CDK11B CDK2AP2 CDKL2 CELF6 CENPU CEP89 CKS1B CLDN8 COQ5 CREB3L2 CSKMT CSNK1A1 CTSA CXADR DAD1 DDX10 DNAAF19 DNAJA1 DPM1 DSN1 DUSP19 EEF1A1 EEF2 EFTUD2 EHD1 EIF1 EIF1AD EIF3E EIF3H EIF4A2 ELF1 ELOVL5 EMC2 EMC3 EMC4 EMC6 ERCC1 ERCC2 ERRFI1 ETF1 EXOC8 FAM53C FAU FBXO24 FKBP2 FLAD1 G3BP2 GABPA GADD45B GARIN5A GART GNL2 GOLGA1 GOLGA2 GPAM GRHL2 GSTA4 GTPBP6 H1-10 H1-4 H2AX H2BC15 H2BC5 H3-3B H3C10 H3C4 H4C16 H4C3 H4C5 HEXA HEXIM1 HMGB2 HNRNPA1 HNRNPDL HNRNPH1 HNRNPUL1 HSP90AB1 HSP90B1 ID2 ID4 IER2 IER5 IER5L IFRD1 ILF2 INCENP ING1 INTS5 ITGA7 ITPR1 JPT1 KAT5 KDM4C KDM5A KITLG KMT5B LCA5L LETM2 LIAS LIG4 LMAN2 LRRC49 LRSAM1 LUC7L2 LZTFL1 MAGOHB MAJIN MAP1LC3A MAT2A MED16 MEF2A MFSD11 MIS18A MKNK2 MRPL49 NAPA NASP NDRG1 NDUFS7 NDUFS8 NEURL2 NRDC NSMCE2 NUDC OAZ1 OSCP1 OSGEP OTUB1 P4HB PABPC1 PACSIN2 PBXIP1 PIGP PLEKHB2 PLPBP PLXDC1 PMVK POLA2 POLD4 POLDIP3 POLG POLR1C POLR2A POLR2I POLR3A POLR3B PPIA PRDX1 PRDX5 PRMT1 PRPF4 PSMD4 QTRT2 RABGAP1 RBBP8NL RBM14 RBM14-RBM4 RBM4 RBM42 RCC1 RECQL5 RPL12 RPL13A RPL23A RPL3 RPL41 RPL7 RPL9 RPLP0 RPLP1 RPS18 RPS20 RPS26 RPS27 RPS6KB2 RPS9 RPUSD3 RTN3 SAE1 SAMTOR SAP18 SAP30BP SDF2 SEC23B SELENOK SELENOP SETD4 SF1 SFPQ SHC1 SLC25A4 SLFN5 SNRNP70 SNRPF SNX5 SOX4 SPATA2 SPPL2B SPRTN SPRYD3 SRSF2 SRSF3 SRSF7 STIP1 STT3A SUPT6H SWI5 TASP1 TBCB TCAIM TDRKH TENT5C THAP10 TMEM218 TMEM259 TMPO TOP2A TRAFD1 TRIM41 TRMT112 TTC3 TUBA1C TUBB4B UBAP2 UBB UBC UBE2G2 UBE2H UBE2S UBE4A USP16 VPS11 VPS33A VPS37B VRK3 WASHC5 WDR4 WDR74 XRCC2 YIPF3 ZBTB11 ZC3H3 ZFPL1 ZMYND19 ZMYND8 ZNF335 ZNF507 ZNF774 ZNF830 ZNFX1

Column: supp_RA119.010080_154133_2_supp_509548_q8lnfr.xlsx-peaksInfirstexon-annot_symbol
Caption: Supporting Information
Genes (304): ABCB8 ABHD13 ACOX3 ADPGK AEN AFF1 AGBL5 AIP ALYREF ANGEL1 AP2B1 APEX1 APTX ARHGEF7 ARL15 ATF7 ATF7IP ATP5PF ATP6V1G1 AZIN1 B3GAT3 BANF1 BLOC1S1 BRD2 C11orf24 C11orf98 C12orf57 C6orf62 CALM1 CARS2 CBX5 CCDC191 CCDC77 CCDC87 CCN1 CCNL2 CCS CCT6B CDC25C CDC26 CDCA5 CDK11B CDK2AP2 CDKL2 CELF6 CENPU CEP89 CKS1B CLDN4 CLDN8 COQ5 CREB3L2 CSKMT CSNK1A1 CTSA CXADR DAD1 DDX10 DNAAF19 DNAJA1 DPM1 DSN1 DUSP19 EEF1A1 EEF2 EFTUD2 EHD1 EIF1 EIF1AD EIF3E EIF3H EIF4A2 ELF1 ELOVL5 EMC2 EMC3 EMC4 EMC6 ERCC1 ERCC2 ERRFI1 ETF1 EXOC8 FAM53C FAU FBXO24 FKBP2 FLAD1 FMC1 G3BP2 GABPA GADD45B GARIN5A GART GNL2 GOLGA1 GOLGA2 GPAM GPATCH3 GRHL2 GSTA4 GTPBP6 H1-10 H1-4 H2AC7 H2AX H2BC11 H2BC15 H2BC5 H3-3B H3C10 H3C11 H3C4 H4C16 H4C2 H4C3 H4C5 HEXA HEXIM1 HMGB2 HNRNPA1 HNRNPDL HNRNPH1 HNRNPUL1 HSP90AB1 HSP90B1 ID4 IER5 IER5L IFRD1 ILF2 INCENP ING1 INTS5 ITGA7 ITPR1 JPT1 JSRP1 KAT5 KDM4C KDM5A KITLG KMT5B LCA5L LETM2 LIAS LIG4 LMAN2 LRRC49 LRSAM1 LUC7L2 LZTFL1 MAGOHB MAJIN MAP1LC3A MAT2A MED16 MEF2A MEPCE MFSD11 MIS18A MKNK2 MRPL49 NAPA NASP NDRG1 NDUFS7 NDUFS8 NDUFV3 NEURL2 NRDC NSMCE2 NUDC OAZ1 OSCP1 OSGEP OTUB1 P4HB PABPC1 PACSIN2 PBXIP1 PIGP PLEKHB2 PLPBP PLXDC1 PMVK POLA2 POLD4 POLDIP3 POLG POLR1C POLR2A POLR2I POLR3A POLR3B PPIA PPP2R1A PRDX1 PRDX5 PRMT1 PRPF4 PSMD4 QTRT2 RABGAP1 RAD9A RBBP8NL RBM14 RBM14-RBM4 RBM4 RBM42 RCC1 RECQL5 RPL12 RPL13A RPL23A RPL3 RPL41 RPL7 RPL9 RPLP0 RPLP1 RPS18 RPS20 RPS26 RPS27 RPS6KB2 RPS9 RPUSD3 RTN3 SACM1L SAE1 SAMTOR SAP18 SAP30BP SDF2 SEC23B SELENOK SELENOP SETD4 SF1 SFPQ SHC1 SLC25A4 SLFN5 SNRNP70 SNRPF SNX5 SOX4 SPATA2 SPPL2B SPRTN SPRYD3 SRSF2 SRSF3 SRSF7 STIP1 STT3A SUPT6H SWI5 TASP1 TBCB TCAIM TDRKH TENT5C THAP10 TMEM218 TMEM259 TMPO TOP2A TRAFD1 TRIM41 TRMT112 TTC3 TUBA1C TUBB4B UBAP2 UBB UBC UBE2G2 UBE2H UBE2S UBE4A USP16 VPS11 VPS33A VPS35 VPS37B VPS52 VRK3 WASHC5 WDR4 WDR74 XRCC2 YIPF3 ZBTB11 ZC3H3 ZFPL1 ZMYND19 ZMYND8 ZNF335 ZNF507 ZNF774 ZNF830 ZNFX1

Column: supp_RA119.010080_154133_2_supp_509548_q8lnfr.xlsx-peaksInPromoters-annot_symbol
Caption: Supporting Information
Genes (412): ABCB8 ABHD13 ADPGK AEN AFF1 AGBL5 AIP AKR1D1 ALYREF ANAPC11 ANG ANGEL1 AP2B1 APEX1 APTX ARHGEF37 ARHGEF7 ARID4A ARL15 ARMH4 ARVCF ATAD2 ATF4 ATF7 ATP5PF ATP6V1G1 AZIN1 B3GAT3 B4GAT1 BANF1 BCAR3 BCL2L1 BLOC1S1 BPGM BRD2 C11orf24 C11orf98 C12orf57 C6orf62 CALM1 CALM3 CARS2 CBX5 CCDC107 CCDC191 CCDC77 CCDC86 CCDC87 CCN1 CCNG2 CCNL2 CCS CCT6B CDC26 CDCA5 CDK11B CDK2AP2 CDKL2 CELF6 CENPU CEP89 CFAP418 CHD2 CKS1B CKS2 CLDN8 COX8A CREB3L2 CSKMT CSNK1A1 CTSA CXADR DAD1 DDX10 DNAAF19 DNAJA1 DNAJB5 DPM1 DSN1 DUSP19 EEF1A1 EEF2 EFTUD2 EHD1 EHF EIF1 EIF1AD EIF3E EIF3H EIF4A2 ELOVL5 EMC10 EMC2 EMC3 EMC4 EMC6 ERC2 ERCC1 ERCC2 ERRFI1 ETF1 EXOC8 FAAP24 FAM47E FAM53C FAU FBXO24 FDXR FKBP2 FLAD1 FMC1 FMC1-LUC7L2 FOS FOSB FRMD8 G3BP2 GAA GABPA GADD45B GARIN5A GART GEMIN6 GOLGA1 GOLGA2 GPAM GRHL2 GSTA4 GTPBP6 GZF1 H1-10 H1-4 H2AC11 H2AC15 H2AC16 H2AC7 H2AC8 H2AJ H2AX H2BC11 H2BC5 H3-3B H3C1 H3C10 H3C11 H3C4 H4C16 H4C2 H4C3 H4C5 H4C8 HECA HES4 HEXA HEXIM1 HEXIM2 HMGB2 HNRNPA1 HNRNPAB HNRNPDL HNRNPH1 HNRNPUL1 HSP90AB1 HSP90B1 HSPA6 ID1 ID2 ID4 IER5 IER5L IFRD1 ILF2 ILRUN INCENP ING1 INTS3 INTS5 ISG15 ITGA7 ITPR1 JOSD2 JPT1 KAT5 KCNC3 KDM4C KDM5A KICS2 KITLG KLF2 KLF6 KMT5B KNL1 KRT2 LCA5L LETM2 LIAS LIAT1 LIG4 LMAN2 LRCH4 LRP3 LRRC49 LRSAM1 LTA4H LZTFL1 MAGOHB MAJIN MAP1LC3A MAP3K11 MAP3K7 MAT2A MED16 MED30 MEF2A MEPCE MESP1 MFSD11 MGME1 MIIP MIS18A MKNK2 MOCS3 MRPL49 MSX2 MYNN NAA40 NAPA NASP NCOA7 NDRG1 NDUFS7 NDUFS8 NDUFV3 NEURL2 NGDN NLK NRDC NSMCE2 OAZ1 ORC6 OSCP1 OSGEP OTUB1 P4HB PABPC1 PACSIN2 PBXIP1 PCNX3 PDCD6 PDE9A PEX13 PGAP4 PHF20L1 PIGP PKIA PLEKHB2 PLEKHG2 PLPBP PLXDC1 PMVK POGZ POLA2 POLD4 POLDIP3 POLG POLR1C POLR2A POLR2I POLR3A POLR3B PPEF1 PPIA PPP2R1A PPP6R3 PRDX1 PRDX5 PRMT1 PRPF4 PSMD3 PSMD4 PXMP4 QTRT2 RAB11A RABGAP1 RAD23A RAD9A RBBP8NL RBM14 RBM14-RBM4 RBM4 RBM42 RCC1 RDH10 RECQL5 RHPN1 RNASE11 RNASE4 RNF10 RNF20 RPL12 RPL13A RPL19 RPL23A RPL3 RPL41 RPL7 RPL9 RPLP0 RPLP1 RPS18 RPS20 RPS26 RPS27 RPS6KB2 RPS9 RPUSD3 RTN3 SACM1L SAE1 SAMTOR SAP18 SAP30BP SDF2 SEC23B SELENOK SELENOP SETD4 SF1 SFPQ SH3BGR SHC1 SLC25A4 SLFN5 SNRNP70 SNRPF SNX5 SON SP2 SPATA2 SPPL2B SPRTN SPRYD3 SRSF2 SRSF3 SRSF7 STIP1 STT3A SUPT6H SWI5 SYVN1 TANGO2 TASP1 TAX1BP3 TBCB TCAIM TDRKH TENT5C THAP10 TMED3 TMEM218 TMEM259 TMPO TOP2A TPP2 TRAFD1 TRIM41 TRMT112 TRMT44 TSPAN31 TSSC4 TTC3 TUBA1C TUBB4B UBAC2 UBAP2 UBB UBC UBE2G2 UBE2H UBE2S UBE4A UBP1 UVRAG VPS11 VPS33A VPS35 VPS37B VPS52 VRK3 WASHC5 WBP4 WDR4 WDR74 XRCC2 YIF1A YIPF3 ZBTB11 ZBTB37 ZBTB4 ZC3H3 ZCWPW1 ZFP62 ZFPL1 ZMYND19 ZMYND8 ZNF335 ZNF473 ZNF507 ZNF608 ZNF774 ZNF830 ZNF839 ZNFX1

Column: supp_RA119.010080_154133_2_supp_509548_q8lnfr.xlsx-peaksInUp1to5kb-annot_symbol
Caption: Supporting Information
Genes (215): ABCB8 ACTRT3 AGAP2 AGBL5 ALYREF AMN1 ANAPC11 ANG APTX ARID4A ART3 ATF7IP ATG9B B3GAT3 BAHCC1 BANF1 BCAR3 BCL9L BRD2 BRMS1 CACNB1 CALM1 CALM3 CARS2 CCNG2 CCNL2 CDCA5 CKS1B CSNK1A1 CTSA DDAH1 DNAJB5 EEF1A1 EEF2 EFTUD2 EHD1 EIF1AD EIF4A2 EMC4 ENOPH1 ESYT1 ETF1 FAM53C FBXO24 FDXR FKBP2 FLAD1 FOS FOSB GNL2 GOLGA2 GSTA4 GZF1 H1-1 H1-5 H2AJ H2BC13 H2BC14 H2BC5 H4C1 H4C16 H4C8 HES4 HLA-DMA HNRNPA1 HNRNPAB HNRNPH1 HNRNPUL1 HSPA9 ID1 IFRD1 ILF2 ING1 ITGA7 JOSD2 JPT1 KAT5 KCNC3 KDM2A KLF6 KMT2E KMT5B LCN12 LETM2 LIG4 LRCH4 LRRC49 LRSAM1 LTN1 MAP3K11 MARK2 MAT2A MED16 MFSD11 MGME1 MIIP MRPL49 MYL6B MYNN NAPA NCOA7 NDUFS7 NDUFS8 NLK NSD3 OAZ1 ORC6 OSGEP P4HB PABPC1 PARP16 PBXIP1 PCNX3 PDCD6 PEX13 PHF20L1 PITPNM1 PLEKHB2 PLEKHG2 PLPBP PLXDC1 POGZ POLA2 PPEF1 PPIA PRMT1 PSMA3 PSMD4 PTPN6 RAB11A RAB13 RAB34 RAD23A RAD9A RBM14 RBM14-RBM4 RBM23 RCC1 RDH10 RDH5 RECQL5 RHOF RNASE11 RNASE4 RNF10 RPL12 RPL13A RPL19 RPL23A RPL3 RPL7 RPL9 RPLP0 RPS18 RPS24 RPS6KB2 RPUSD3 RS1 SAP30BP SDF2 SEC23B SELENOP SETD1B SETD4 SF1 SFPQ SHC1 SLC25A45 SLC35A3 SNRNP70 SPATA2 SPATA25 SPRTN SPRYD3 SRSF2 SRSF3 SRSF7 STT3A STX10 SYVN1 TANGO2 TBCB TESK1 TLE3 TMED3 TMEM151A TMEM259 TRIM41 TRIM7 TSPAN31 TSSC4 TUBA1C UBC UBE2H UNK UQCC3 VPS11 VPS52 VRK3 WDR74 YIF1A YIPF3 ZBTB21 ZBTB37 ZBTB4 ZBTB7B ZC3H10 ZFPL1 ZMYND19 ZMYND8 ZNF335 ZNF608 ZNF774 ZNF839 ZNHIT2
